Paper: PMC8666272
Source: Rummagene, which extracts columns of genes from supplementary tables. Genes are given as human symbols even where the study used another organism, and not in the table's order.

Column: CPR-54-e13131-s006.xlsx-Sheet1-Table_S1_Primers_for_qPCR
Caption: website Primer 3 (v. 0. 4. 0) (http://bioinfo.ut.ee/primer3‐0.4.0/). Primer sequences are shown in Table **S1**  Tab S1  Click here for additional data file
Genes (36): MAP2K1, RNF20, SFRP5, ADIPOQ, PLIN1, THBS1, ITGB1, DGAT1, LPL, THBS2, ITGA5, NCAM1, SCD, APOA1, ITGA1, THBS3, FABP3, CPT1A, MAP2K2, SFRP4, MAPK1, SFRP1, PLTP, VCAN, NTNG2, DVL1, CPT1B, ACSL1, ITGA4, ITGA7, VEGFA, ITGA8, NFASC, SFRP2, DVL2, MAPK3
